Source: Rummagene, which extracts columns of genes from supplementary tables. Genes are given as human symbols even where the study used another organism, and not in the table's order.

Genes (11): FN1 VIM EGF BDNF PDGFA NT5E ALCAM THY1 NES IL6 GAPDH
Column: 13287_2020_Article_1697.nxml--Gene
Caption: markers and growth factors. The primers used in the study are shown in Table **1**  The list of primers used in the studiesCD73CD90CD105CD166vimentincollagenfibronectinnestinEGFFGFIGF-1TNF αTGF βBDNFPDGFAIL-1βIL-6VEGF-AGAPDH

Paper: PMC7328271
